Paper: PMC4515026
Gene lists read by software from the paper's tables and supplementary files (Rummagene). Names were converted to human gene symbols, whatever the organism studied; row order is not kept.

Column: 13000_2015_363_MOESM1_ESM.pdf-0-Gene_symbol; 13000_2015_Article_363.pdf-2-Unnamed_6
Genes (11): MMP3 CXCL2 COL12A1 IL1RN CHI3L1 CA7 CXCL8 CXCL1 SLC7A5 IL1B GREM1
